Paper: PMC3406235
Source: Rummagene, which extracts columns of genes from supplementary tables. Genes are given as human symbols even where the study used another organism, and not in the table's order.

Column: v1.xml-Table_2-Gene
Genes (16): WFS1 CDKAL1 PPARG NOTCH2 IGF2BP2 GCKR ADAMTS9 TCF7L2 KCNJ11 HHEX JAZF1 GCK SLC30A8 KCNQ1 MTNR1B IRS1
